Paper: PMC13732231
Gene lists read by software from the paper's tables and supplementary files (Rummagene). Names were converted to human gene symbols, whatever the organism studied; row order is not kept.

Column: pnas.2608460123.sd05.xlsx-CA1-motif_name
Genes (201): ARNT2 ASCL1 ATF7 ATOH7 CDX1 CDX4 CEBPA CTCF CTCFL DUX4 E2F6 E2F8 EBF1 EBF3 EGR1 EGR2 EGR3 EGR4 ESR1 ETV4 FERD3L FOXA1 FOXA3 FOXI1 FOXK1 FOXK2 FOXL1 FOXO4 FOXO6 FOXP1 FOXP2 FOXP3 GATA2 GATA3 GATA4 GCM1 GCM2 GFI1 GLI2 GLI3 GLIS1 GLIS2 GRHL2 HAND2 HES1 HES2 HES5 HES7 HEY1 HEY2 HIF1A HINFP HNF4G HOXD13 HOXD9 INSM1 IRF1 IRF3 IRF4 IRF7 KLF10 KLF11 KLF13 KLF14 KLF15 KLF16 KLF17 KLF2 KLF3 KLF4 KLF5 KLF6 KLF9 LEF1 MAZ MEF2C MEIS1 MEIS2 MEIS3 MGA MSANTD3 MSC MTF1 MYB MYF5 MYOD1 MYOG MZF1 NFAT5 NFATC1 NFATC2 NFATC3 NFATC4 NFE2L1 NFIA NFIB NFIC NFIL3 NFIX NFKB1 NFYB NHLH1 NHLH2 NKX2-2 NKX2-8 NKX6-3 NR1D1 NR1H4 NR2C1 NR2C2 NRF1 OSR1 OSR2 PLAG1 PLAGL2 PPARG PRDM1 PRDM4 RBPJ REL RELA RELB REST RFX1 RFX3 RFX7 RREB1 SCRT2 SMAD3 SMAD5 SNAI1 SNAI2 SNAI3 SOX10 SOX15 SP1 SP2 SP3 SP4 SP8 SP9 SPDEF SPI1 SPIB SPIC STAT1 TBR1 TBX15 TBX21 TBX4 TCF3 TCF4 TCF7 TCF7L1 TCF7L2 TCFL5 TFAP2A TFAP2B TFAP2C TFAP2E TFAP4 TFCP2 TFDP1 TGIF2LX TGIF2LY THAP1 VEZF1 YY2 ZBTB12 ZBTB14 ZBTB26 ZBTB33 ZBTB6 ZBTB7A ZBTB7B ZBTB7C ZEB1 ZFP57 ZIC1 ZIC3 ZIC4 ZIC5 ZKSCAN5 ZNF140 ZNF143 ZNF148 ZNF263 ZNF341 ZNF354C ZNF382 ZNF384 ZNF449 ZNF460 ZNF528 ZNF652 ZNF682 ZNF684 ZNF740 ZNF75D ZSCAN29 ZSCAN4

Column: pnas.2608460123.sd05.xlsx-CA3-motif_name
Genes (90): ASCL1 BSX CDX2 CTCF CTCFL E2F1 E2F6 E2F7 EBF1 EGR1 EGR2 EGR3 EGR4 ELF3 FERD3L GLI2 GLI3 GLIS1 GLIS2 GLIS3 HIC2 HIF1A HINFP INSM1 IRF1 IRF5 KLF10 KLF11 KLF14 KLF15 KLF16 KLF17 KLF2 KLF3 KLF4 KLF5 KLF9 MAF MAZ MEIS1 MEIS2 MEIS3 MSX1 MSX2 MYOD1 NHLH1 NR1H4 NRF1 PLAGL2 PRDM1 RELB REST RFX1 RFX3 RREB1 SCRT1 SCRT2 SIX2 SNAI1 SOX10 SP1 SP2 SP3 SP4 SP8 SP9 SPIB TCF3 TCF4 TFAP2E TFCP2 TFDP1 THAP1 VEZF1 YY2 ZBTB14 ZBTB7C ZEB1 ZIC1 ZIC3 ZIC4 ZIC5 ZKSCAN5 ZNF135 ZNF148 ZNF263 ZNF449 ZNF460 ZNF682 ZNF740

Column: pnas.2608460123.sd05.xlsx-SUB-motif_name
Genes (38): CDX1 CDX4 E2F6 EBF3 INSM1 KLF10 KLF11 KLF14 KLF15 KLF3 KLF4 KLF5 KLF6 MAZ MYB MZF1 NFATC3 NFKB1 NKX2-5 PROX1 RBPJ RFX1 SNAI1 SNAI2 SNAI3 SP1 SP3 TCFL5 TFDP1 ZBTB33 ZBTB7C ZEB1 ZIC1 ZIC3 ZIC4 ZNF148 ZNF263 ZNF75D
